Paper: PMC2992490
Gene lists read by software from the paper's tables and supplementary files (Rummagene). Names were converted to human gene symbols, whatever the organism studied; row order is not kept.

Column: 1471-2350-11-156.nxml--Nearest_gene_on_genome_to_marker
Caption: the highest level of evidence for genetic linkage was achieved on chromosomes 2p21-p22 and **3**  Univariate multivariable-adjusteda multipoint linkage (LOD ≥ 2.0) at chromosomal regions with obesity-related traitsPI4KBHAAOCNTN4GRM7UFM1C13orf15 (RGC32)RB1BOD1LNone gSTARD4EGLN3
Genes (9): BOD1L1 CNTN4 EGLN3 GRM7 HAAO PI4KB RB1 STARD4 UFM1
